Paper: PMC11671536
Gene lists read by software from the paper's tables and supplementary files (Rummagene). Names were converted to human gene symbols, whatever the organism studied; row order is not kept.

Column: 12276_2024_1352_MOESM1_ESM.pdf-0-Unnamed_0
Genes (26): A4GALT, ABCA4, ACP5, ADAM23, ADAMTS10, AKR1B1, ANKRD1, ANXA3, APOA4, AQP7, ASAH2, ATP5ME, BBOX1, BMP6, C19orf33, C1R, C4BPB, CAPN9, CCL15, CDA, CDCP1, CDH6, CDKN1A, CEMIP, CRYBG2, DEPP1

Column: 12276_2024_1352_MOESM1_ESM.pdf-1-CHAD
Genes (34): ATPSCKMT, CKMT1B, CLDN18, CLDN19, CNKSR2, CNTN1, COL16A1, COL5A3, CSF1, CSTA, CT55, CTAGE15, CTSL, CYP24A1, CYP2B6, CYP2C9, DAB1, DAB2, DCAF8L2, DGKG, DIO2, DPM3, DUSP5, DUSP6, EGLN3, EMP1, EPHA3, EPHB3, EPHB6, ERC2, FAM174B, FAT3, FBXO2, FGFR1

Column: 12276_2024_1352_MOESM1_ESM.pdf-2-FHDC1
Genes (32): FMN1, FRMD3, FSCN1, FXYD5, G0S2, GATA2, GLIPR1, GLRX, GLYATL1, GNG2, GPRC5A, H2AC6, HAL, HDDC3, HECW2, HHIPL2, HMOX1, HP, HPD, HRCT1, HSD17B6, HSPB8, HYAL1, ICAM1, IFI27L2, IGFBP2, IGSF9B, IL32, INHBA, ITGAL, ITM2A, JAKMIP1

Column: 12276_2024_1352_MOESM1_ESM.pdf-3-KCNH7
Genes (20): KIF21B, KIF5A, KLRC2, KRT19, KRT81, LAMB3, LAMC2, LGALS1, LIF, LOX, LRG1, LUM, MAB21L3, MRO, MUC3A, MVP, MYH16, NAA11, NAALADL1, NAV3

Column: 12276_2024_1352_MOESM1_ESM.pdf-4-NCAM1
Genes (29): NCK2, NCR3LG1, NDUFB1, NEBL, NNMT, NOSTRIN, NOTCH3, NPR2, NRG4, NSUN3, OASL, OR51B5, OXSM, PALM3, PAQR5, PEAR1, PECAM1, PHKA1, PLAC8, PRAP1, PSMB9, PTPRR, RAET1G, RDH16, S100A11, S100A6, S100A9, S1PR3, SAMD9

Column: 12276_2024_1352_MOESM1_ESM.pdf-5-SAMD9L
Genes (34): SCN9A, SCO2, SDHAF3, SDK2, SEC14L4, SERPINE1, SETBP1, SFN, SFRP4, SH2D5, SH3BGRL3, SH3BP1, SLC19A3, SLC22A11, SLC23A3, SLC25A12, SLC51B, SLC7A7, SLC9A2, SLPI, SPDYE6, SSUH2, ST3GAL5, SULT1A3, SULT1A4, TACR1, TCN2, TLDC2, TM4SF19, TMC6, TMEM176B, TMEM216, TMEM53, UQCC5

Column: 12276_2024_1352_MOESM1_ESM.pdf-6-TMEM99
Genes (29): AASS, ABCD1, ACTL8, ADH1A, ADH1B, AFM, ALDOB, ANTXR2, ANXA6, APOA1, ARHGAP33, ARSG, TMPRSS3, TPK1, TREX1, TRPM2, TSPAN18, TSTD1, TTLL7, TUBB3, TUBB6, UBD, UPB1, UPP1, UQCRHL, VIL1, VSX1, VWA1, ZNF655

Column: 12276_2024_1352_MOESM1_ESM.pdf-7-ARVCF
Genes (34): ATF3, ATG16L2, ATP6V0E2, B3GALT6, BAHCC1, BCHE, BEX2, BFSP1, CCDC149, CCDC69, CCNG2, CDCA7L, CENPA, CFB, CHKB, CHST11, CLDN2, CLDN3, CMTM3, CPN2, CPNE2, CRIP2, CROT, CTNNBIP1, CTSF, CYP4A11, CYP4V2, CYSRT1, DAP, DCAF10, DHX32, DNAH1, FBXW10B, TMEM250

Column: 12276_2024_1352_MOESM1_ESM.pdf-8-DPP10
Genes (35): DPYD, DPYS, DSEL, ECHDC3, EDIL3, EHD2, ERBB2, ERFE, ERO1B, ERV3-1, EVL, F12, F13B, FAM110A, FAM20A, FARP1, FBP1, FCGBP, FTCD, GPR176, GPRASP2, GREM1, GRIA3, GTF2IRD2, GTF2IRD2B, GUCY1A2, H6PD, HADH, HEG1, HERPUD1, HGSNAT, HMGCS2, HOGA1, LRATD2, NIBAN1

Column: 12276_2024_1352_MOESM1_ESM.pdf-9-HRG
Genes (32): DRC3, HS3ST3B1, HSD17B8, HSPA5, HSPG2, HYOU1, IDUA, IGFBP1, IGFBP3, IGFBP5, IGSF1, IRS2, ITIH1, ITPR2, KCTD14, KIF20A, KLF11, KLF15, KNG1, KREMEN1, LAMP3, LARP6, LHPP, LRP3, LSR, LTBP2, LYZ, MAMLD1, MAP3K15, MATN2, MESP1, PLPPR4

Column: 12276_2024_1352_MOESM1_ESM.pdf-10-MEST
Genes (35): MELTF, MEX3A, MFSD6, MLXIPL, MSI1, MYCL, MYH3, MYO1D, MYO9A, NEURL2, NIPAL2, NMNAT2, NR1D1, NR3C2, NUCB2, OLFM2, ONECUT1, OR2A4, ORAI3, OTC, P2RY11, PALMD, PAPPA, PARD3B, PDK4, PGLS, PHF1, PHYH, PIF1, PIGZ, PKN1, PLG, PLXNA3, PPP1R9A, PRR36

Column: 12276_2024_1352_MOESM1_ESM.pdf-11-RBPMS2
Genes (34): REEP6, REG4, RELN, REPS2, RFX6, RIN3, RTKN2, SCARF2, SEMA6A, SEPTIN6, SERPINC1, SHC2, SHF, SIPA1L2, SLC13A5, SLC17A4, SLC35G2, SLC6A1, SLC6A15, SRD5A3, ST3GAL3, STOX1, SULT2A1, SYT15, TCFL5, TEX15, THBS3, TMEM132A, TMEM183A, TMEM79, TPRN, TTC7B, TTR, TTYH3

Column: 12276_2024_1352_MOESM1_ESM.pdf-12-TYSND1
Genes (18): UBAP1L, UGT1A4, UGT2B15, ULK2, UNC119B, VASN, VCAM1, WASF1, WWC3, XK, ZBTB8A, ZCCHC14, ZIC2, ZNF256, ZNF362, ZNF496, ZNF503, ZNF837

Column: 12276_2024_1352_MOESM1_ESM.pdf-14-CENPI
Genes (32): CCN1, CEP68, CERKL, CGB5, CHAC1, CITED1, CNTN1, CPNE7, CRIP1, CT45A10, CTAG2, CXCL2, CYP26B1, DIO2, DLG3, DUSP5, EDN1, EFNB1, ELFN2, EMP1, ENO2, EPHA3, ETNPPL, FAT3, FBXL14, FOS, FOSB, FOSL2, G6PC1, GADD45B, GLB1L3, GLDN

Column: 12276_2024_1352_MOESM1_ESM.pdf-15-GOLGA2P10
Genes (24): GPR161, GPRC5B, GPSM1, GSTT2B, GTSF1, HARBI1, HES1, HSPB3, IGFBP1, IGFBP2, IGFBP3, IL11, IRF8, JDP2, KCNK5, KLF2, KLF6, KRT19, KRT4, KRT7, KRT80, KRT83, LBH, NBDY

Column: 12276_2024_1352_MOESM1_ESM.pdf-16-LPPR3
Genes (32): LUM, MAFF, MAGEA11, MAGEA2, MARVELD2, MFSD6, MLPH, MMP28, MTCL1, MUC1, MYEOV, NBPF14, NCAM1, NCR3LG1, NEFH, NEMP2, NFKBID, NIPAL1, NR1D1, NR4A1, NR4A3, NRP2, NTN1, PADI2, PALM, PAPPA, PBDC1, PJA1, PLCH1, PLCXD2, PPP1R15A, PPP1R1A

Column: 12276_2024_1352_MOESM1_ESM.pdf-17-PRAME
Genes (32): MTCL2, PRAG1, PRKAR2A, PRKCB, PRR4, PTPRR, QPCT, RAB43, RASD1, RASEF, RASGEF1B, RELN, RGCC, RGPD6, RGS17, RND1, RPL22L1, RTN1, S100A2, SAGE1, SBK3, SEMA4A, SIK1, SLC1A4, SLC46A3, SMYD3, SSX2, STC2, STKLD1, SYTL2, TAF7L, TFF2

Column: 12276_2024_1352_MOESM1_ESM.pdf-18-TGFB2
Genes (29): AASS, ABAT, ACOT12, ACTL8, ADH1A, ADH1B, ADH4, AHSG, ALDOB, ANTXR2, APOA1, APOM, ARVCF, BCAM, THBD, THBS1, TNFRSF10A, TNFRSF11B, TPPP, TSC22D3, TTC22, TUBB6, VCAM1, ZFP92, ZNF256, ZNF496, ZNF551, ZNF813, ZSWIM5

Column: 12276_2024_1352_MOESM1_ESM.pdf-19-CALB2
Genes (30): CCDC149, CD44, CFHR2, CPS1, CTSO, DENND10, DPYD, ERN1, FFAR4, FMO1, FSCN1, FZD1, IFIT1, IHH, ISY1-RAB43, KDM7A, KLF15, KLHL28, KNG1, KRT20, MAPK13, MGAT4A, MYB, NEB, PCK1, PDK4, PKLR, RBMY1F, RILPL2, SERPINC1

Column: 12276_2024_1352_MOESM1_ESM.pdf-20-SERPINF1
Genes (7): SLC25A27, SLC3A1, SLC6A1, TMEM170B, TNRC6C, TP63, VGLL3
